Gene lists read by software from the paper's tables and supplementary files (Rummagene). Names were converted to human gene symbols, whatever the organism studied; row order is not kept.

Genes (16): BAG3 CASP3 CAT GAPDH HSPA1A IL10 IL6 NR3C1 RPL4 SLC1A1 SLC5A1 SOD1 TLR4 TNF UBB XCL1
Column: main.nxml-Table_3-Target

Paper: PMC10966097
